Paper: PMC7066007
Source: Rummagene, which extracts columns of genes from supplementary tables. Genes are given as human symbols even where the study used another organism, and not in the table's order.

Column: jcav11p2453s1.xlsx-工作表1-Unnamed_1
Caption: Supplementary tables  Click here for additional data file
Genes (157): ACAA1, ACER2, ACOX1, ACOXL, ACP6, ACSF2, ACSL5, AHNAK2, ARHGAP25, ARHGEF2, ARL14, ASCC2, ATP6V0D2, BCAS1, BCAS4, BCAT2, BHLHE41, BHMT, BICDL2, BTBD16, CACNA1D, CAPN5, CAPS, CARD11, CASP1, CASP9, CCL15, CD109, CD1D, CD300A, CDC42EP1, CDC42EP5, CDH23, CHST11, CHST15, CLDN23, COL8A2, CORO1C, CRACR2B, CSF1, CTSE, CTSH, CYP4B1, CYP4F12, CYP4F22, CYP4F8, DAPP1, DEGS2, DENND2D, DHRS2, DNAJA4, DUSP5, EHBP1, ERBB2, ERP27, ETS1, EVA1A, EVX1, FAM174B, FAM3B, FBP1, FCSK, FOXA1, FOXH1, FOXQ1, FUCA1, GATA3, GBP2, GGT6, GOLT1A, GPR160, GRB7, HMGCS2, HOXB3, HS3ST5, HYCC1, ICA1, IDH1, IFI16, IFT140, IFT27, IL9R, INA, INPP5D, IRAG2, IYD, KATNAL1, KLHDC7A, KRTAP5-9, LAYN, LDHA, LGALS4, LRFN2, LRRC8C, LY75, LYPD6B, MAGIX, ME1, MECOM, MFAP3L, MMP15, MSN, MSX2, MYCL, NADSYN1, NEIL1, NEK8, NIN, NPAS2, NPC1, NSUN6, OCEL1, OGFRL1, ORMDL3, PATZ1, PDE10A, PIK3C2B, PIK3CD, PKD1L1, PLA2G2F, PLAC8, PLBD1, PLCL2, PLIN5, PM20D1, PPARG, PPFIBP2, PRICKLE1, PSCA, PTPRR, QPCT, RAB15, REEP6, RNF128, RNF217, S100A5, S100P, SACS, SAMD10, SAMD13, SAV1, SCCPDH, SCNN1B, SCNN1G, SDC4, SERPINB1, SERPINB3, SERPINB9, SHROOM1, SIGLEC15, SLC43A3, SLCO3A1, STING1, STK10, TLR2, TRPV2, WIPF1
